Paper: PMC7868931
Gene lists read by software from the paper's tables and supplementary files (Rummagene). Names were converted to human gene symbols, whatever the organism studied; row order is not kept.

Column: mmc2.xlsx-miR-223-3p_target_genes-Table_S3_Related_to_Figure_2
Caption: have been experimentally validated, including GLUT4 and FOXO, and 107 were predicted in silico (**Table S3**)  Table S3. Selection of predicted miR-223-3p target genes resulted from the in silico analysis and canonical pathways and upstream regulators of the miR-223-3p target genes set, according to Ingenuity Pathway Analysis (IPA), related to Figure 2
Genes (150): ATP2B1 COX4I1 DTNA CCDC92 APC IL6 SPINK13 PTBP2 SIAH1 HIVEP1 XKR4 CDC27 RHOB ALCAM NUP210 UVRAG ZNF365 LIPN NFIB KPNA3 CDK2 STIM1 ATG16L2 PRDM1 POLR3G SECISBP2L NFIX SEPTIN2 THOC3 GALNT18 CCL3 PRELID3B NFIA PGM2 EPB41L3 TMEM178B PDS5B CDK17 VNN1 STMN1 IGF1R LIF LACC1 MANBAL PRPF31 NEDD9 RAB1A ZNF749 PAX6 INPP5B HSFY1 INIP ANKRD40 GREB1 NXPE3 RPS6KB1 TUBA1B IRS1 CLVS1 C5orf34 FBXW7 MACF1 ABCC9 RRAS2 CFTR HSP90B1 INPP4A FEZ2 MSMO1 CXCL2 GTPBP8 ANKS1B SMIM15 ABCB1 FOXO1 TOX SCARB1 WDR62 CAPRIN1 STAT5A PIK3C2A CHEK2 RYR3 NAMPT ABHD10 QTMAN CARM1 AP1AR SMARCD1 CENPN HAPLN1 ATXN2 PARP1 CYP4F3 MAEL SLC39A1 SP3 PDZD11 MRPS17 CSF2RA C18orf54 FBXO8 ANKRD17 BAG2 GUF1 PEX5 RUBCNL SLC2A4 GTSF1 DUSP10 KCNC1 ACSL3 SP1 ARTN MEF2C UNC5D IFIH1 ATM ARMCX1 SLC2A13 HARBI1 HAUS6 FHL1 LMO2 SEPTIN6 SEPTIN10 TBC1D17 CCDC74A E2F1 ARMCX2 UBR1 CHUK RNF168 IL6ST ECT2 SLC4A4 ARRDC3 GOLT1B ACTA1 TSHZ3 SNX24 NLRP3 TAL1 LELP1 CRIM1 SLC35G2 TWF1 ATP7A CYB5A FOXO3

Column: mmc2.xlsx-IPA_Upstream_Regulators-Table_S3_Related_to_Figure_2
Genes (538): IL36RN BPIFA1 INHBA FSTL1 SCIMP CD300LD TCIM NAB2 F7 TGFB1 PRKDC NDFIP1 MERTK TPPP2 ARG1 ZNF407 BAG4 LGALS3BP CRY2 PRKAB1 SOCS7 IL6R TOX SAT1 ASCL1 UNC5B AZI2 IRAK3 NRP1 ZFP36 PPIF NLRP3 TP73 PTX3 JAG2 TCF3 RNF31 CASP1 THBD IL1B TYRO3 TRIM38 CLIC4 SSRP1 TGFBR2 CLEC4D LEPR IL27RA MARCO ZNF395 RGS10 DHX9 TFEC PRNP RAD50 CHADL PILRA DAXX TRPV4 IL33 SMCR8 HOXC6 WDFY2 CC2D1A NR1H3 FGA IGFBP5 ZG16 NKX3-1 CLIP1 IL7 VEGFA VPS45 PTGIR ANPEP TIMD4 STING1 HSPA5 PRKAB2 SGK1 MYC DIAPH1 KDM5B PTK2B ZNF43 PELI2 RBFOX2 LRRC4C F13A1 GPAT3 CHST15 STX11 COL14A1 ORAI1 IL3 RASGRF1 PLCB3 SIX3 SLC16A3 DEF6 HS6ST2 CLEC4E JUN BCL2L11 EPHX2 AP1M1 MED1 SERPINE1 CTSK YES1 TP53 SH3KBP1 CD14 IL27 FCGR1A ADRB3 TBK1 RETNLB TACR1 SPATA2 LILRA4 PPP3CA ALOX15 TP63 ADIPOR1 DCN OTUB1 IL6 SREBF1 PRMT2 DPPA3 LPL SPP1 OSM ARHGAP21 ARL11 GIPR CCL11 TFB1M IL37 TLR4 TREM2 COL17A1 PDE5A TIPE2 TNK1 S100A12 RTN4 ZNF665 ARID5A ANG IL1RN ANGPTL2 PRMT7 BCL10 HSPB8 TRADD TET2 CAMK4 PTGER4 STK38 RAB11A PTP4A3 TNF ID2 FUBP1 MAPK8 PARP14 RPTOR TNFSF13B ALDH3A1 FADD PALLD STAT4 PIK3R1 FASN IRAK2 TANK IL4 AR EBF1 BTK C5 PAK1 AIF1 MTOR BST2 SARM1 NPY CASZ1 BBS12 GPR132 PDZK1 HMGB2 TAC1 DUSP10 MSR1 LNPEP CRH SPI1 IL32 CD40LG NLRP12 EP300 LUM RNF122 COL18A1 EIF2AK1 GPS2 CCL22 NMU KLF2 IRF5 ZNF708 GNAI3 ARRB2 PPARA NLRC3 A2M ZNF431 HCAR1 USP7 E2F1 DGKZ TLR1 INPPL1 FLT3LG STAP2 STK4 MAP3K2 GAB1 FOS HMGA1 ARF6 NPM1 NPY2R CES1 SMAD6 THBS1 REV1 TRAF3IP2 PRTN3 PRKAA1 ESR1 ZFP64 ENTPD1 DUSP1 CUL3 SH2D3C IL9R ZNF335 HECTD3 LIF RIGI PTPRJ KLKB1 RUBCN GCA INS MMP10 RB1 PPP1R15A FGG IFNG ADAM17 RIPK1 TRAFD1 TIRAP SOCS1 MARCKSL1 ING4 IRF4 BID TLR9 CTSC ITGAM COCH ZNF528 TRPC1 IRF3 OGG1 NFKBIA APLNR NAMPT ZFAT FLT4 PEBP1 STAT3 BRD2 USP25 RASSF8 ACTA2 TSC22D1 KLF6 CSF1 SELPLG CYP4F2 NRAS HSPB1 ZNF429 CEBPD SLC16A1 SOCS3 GLI3 PHLPP1 S1PR2 HCK TSC22D3 BACH2 PYCARD TGFA KLF4 RASGRP4 IL10RA OSMR IRAK1BP1 CLCN5 ATP8B1 OPA1 RIPK2 CMKLR1 CAPN1 E2F4 CHFR BAP1 IGF1 SOX2 HNRNPU PRKCI PSMB8 RPSA POMC SMPD2 TBX21 TREM1 IL26 ZNF91 POU5F1 RNASE1 DPY30 GMFG SLC39A4 ERBB2 PFKFB3 RAMP1 PLA2G4A PARP1 GNAI1 FA2H SNTA1 MDM2 SLC22A3 ARL5B NFKBIE VTN HAS2 LGALS3 EGR2 AKAP13 PAX8 TPT1 FAS ALB RIOX1 CD44 FOXO1 MAP3K8 CNR1 CNTF F2RL1 PF4 CCL4 EBF3 IL2RG ABCA1 PNPLA2 SQSTM1 IL18RAP MLH1 CDON AMH PLG NR1H2 RHEB CLEC6A TOLLIP DHX15 GLRX SAMHD1 CARD9 CD163 RHBDD3 MIF IRAK4 TNIP1 ZBTB20 IL25 CXCL2 PTPN1 ATG16L1 NOTCH1 BMP7 SOX3 CRADD PRKAA2 DHCR7 GRAMD4 MAP2K1 RBL2 BRD1 PELI1 CYP27B1 HYOU1 DDIT3 ITGB1 PLA2G2A ENPP2 HNRNPA2B1 ROBO3 SCARB2 SORT1 TLR3 TLR10 BTC RUNX1 XBP1 RECQL4 CCL5 TRIM8 ITGAX EPC1 IFNL1 SENP6 HIF1A POR PPARG IFNB1 SLC40A1 RELA TRAF1 AGER IGF1R PTEN DMD SERPINA1 PRKD1 POU2F1 TFAP2C ZNF100 SIGLEC1 OLFM2 IRS1 SAMSN1 S100A10 NOD2 SETD2 MAP3K3 KITLG CD28 TPR ID3 CRY1 BECN1 SGMS1 NFATC2 ACLY LAX1 MAP4K4 IL15 HNF4A ITGB2 PTPRE MTM1 CXCL6 CX3CL1 TSPYL5 CSF3 PROC LRP1 PCK1 GRN DNMT3A IRF9 ATM SIRPA A4GALT CEBPB IL1RAPL1 PIAS4 IFIT2 IKBKE SLC12A3 CLEC4M PON2 PIK3CD CTF1 PRDM1 NOD1 TLR5 HDAC9 IFIH1 NHERF2 RAB7B TSC1 STAT6 IL1R2 PLCG2 CXCR4 MAPKAPK2 ZNF254 NPY5R MVP STUB1 PILRB STAT5A IKZF1 SERPINA12 MCM7 PTGER3 B4GALT6 CYP19A1 PDPK1 HCAR2 E2F6 TRIL APOE EZH1 CCR5 RNASE2 CEBPA B3GNT2 GMNN TNFAIP3 GRB2 CD6 DESI2 NLRX1 ANXA2
